Paper: PMC5215528
Source: Rummagene, which extracts columns of genes from supplementary tables. Genes are given as human symbols even where the study used another organism, and not in the table's order.

Column: WRNA-8-0.nxml--ARE_Gene_Other_Name
Caption: number of gene products participating in this hallmark belong to the ARE transcriptome (Figure **1**)  ARE‐Genes and Hallmarks of CancerBCL2BCL2L1 (Bcl‐X)BIRC3 (cIAP2)BIRC5 (Suvivin)CCL2CCL3PLK3CCL3 (MIP1α)CCNA1 (cyclin A1)CCNB1 (cyclin B2)CCND1 (cyclin D1)CCNE1 (cyclin E)CDK2CDKN1A (p21)CLDN7 (claudin‐1)SLC2A1/Glut1CSF1/M‐CSFCSF2/GMCSFCTNNB1CXCL1CXCL2 (MIP2a)CXCL3 (MIP‐2b)CXCL12CXCR4EIF4EEGFEGFRESR1 (ERα)E2F1FGF2FGF9FOSHIF1AIL1BIL3IL6IL8IL10IL16NOS2 (iNOS)JUNMMP1MMP2MMP9MMP13MYCPDGFPFKFB3PIM1PTGS/COX2PTHLHPLAU (uPA)PLAUR (uPAR)SELESNAI1TWIST1TGFB1TNFRSF6/FASTNFRSF10B (DR5)TNFTP53 (p53)VCAM1VEGFXIAP (BIRC4)
Genes (39): BCL2 CCL2 CCL3 CDK2 CTNNB1 CXCL1 CXCL12 CXCL8 CXCR4 E2F1 EGF EGFR EIF4E FGF2 FGF9 FOS HIF1A IL10 IL16 IL1B IL3 IL6 JUN MMP1 MMP13 MMP2 MMP9 MYC PFKFB3 PIM1 PLK3 PTHLH SELE SNAI1 TGFB1 TNF TWIST1 VCAM1 VEGFA
